Paper: PMC8017487
Source: Rummagene, which extracts columns of genes from supplementary tables. Genes are given as human symbols even where the study used another organism, and not in the table's order.

Column: Table_1.DOCX-0-Primers
Caption: The stretching movement of the microphysiological system  Click here for additional data file
Genes (6): CNN1, GAPDH, MMP2, TAGLN, MMP9, IL6
